Paper: PMC5893242
Source: Rummagene, which extracts columns of genes from supplementary tables. Genes are given as human symbols even where the study used another organism, and not in the table's order.

Column: oncotarget-09-16311-s003.docx-0-Code
Caption: three lists, 137 proteins were shared by the three invasive tumors (Figure 3A and **Supplementary Table 2**)
Genes (75): ACADL, ACSL1, ACTN1, AHCY, ANXA2, ANXA4, ANXA5, ANXA8, AOC3, APMAP, BANF1, BCAT2, CAPG, CAVIN1, COX5B, CRYAB, CSPG4, DAPK3, DCPS, DDAH1, DKC1, DPEP1, EHD2, EPDR1, ERVMER34-1, FABP4, FAS, FN1, H2AJ, HMGA1, HNRNPM, HSD17B10, HSPB1, KHSRP, LDHA, LMNA, MT-CO2, MYH10, MYH11, MYH9, MYL6, MYO1C, NCAM1, NDRG1, NEDD4, NUP35, OAT, P4HA1, PALM2AKAP2, PDIA4, PGK1, PHB1, PHB2, PLEC, PLP2, PPP1R3A, PRDX2, PRDX6, PRMT1, PTGIS, QKI, RAB2A, RACK1, RMDN3, RRAS, S100A6, SCN2A, TAP2, TBCA, TPM3, TUFM, UBA1, VAMP8, VAT1, WDR81
